Paper: PMC10258941
Source: Rummagene, which extracts columns of genes from supplementary tables. Genes are given as human symbols even where the study used another organism, and not in the table's order.

Column: 13075_2023_3084_MOESM3_ESM.docx-0-Symbol_Name
Caption: from the online PrimerBank database (https://pga.mgh.harvard.edu/primerbank/index.html). The information of primers was summarized in Table S**2**  Additional file 3: Table S2. The information of primers for Real-Time PCR
Genes (8): ALG3, GAPDH, MMP9, COL2A1, MGAT5B, ALG5, MGAT4C, MMP13
